Paper: PMC3381689
Source: Rummagene, which extracts columns of genes from supplementary tables. Genes are given as human symbols even where the study used another organism, and not in the table's order.

Column: 2043-9113-2-6.nxml--Gene_symbol
Caption: a 1.5 fold change, 95 probes were differentially expressed (P < 0.05; ) (Table **2**)  Differentially expressed probes/genes in the setting of peripheral arterial diseaseB3GNT2BCL2A1BEX4C5orf41CDKN1ACLUCMPK2CSRNP1CXCR4DNAJB6DSC2DUSP1DUSP5FAM198BFCARFFAR2FOSG0S2GKGPR15GUCY1B3HIST1H2BGIFIH1IL8KLF4KLF6NAMPTNFIL3NLRP3OASLP2RY12PGRMC1PLAURPMAIP1PPP1R15APTGS2PTP4A1SAMSN1SLC2A14SOD2STK17BSTX11TAGAPTHBS1TLR4TPM1TRBC1Gene nameAFF1AL590452.1AL592494.5ANKRD46ATF7IPBACH2BLNKBMP2KLC14orf43C5orf28C7orf44CASD1DENND1BDIS3L2EBF1FAM129CFCRL2FTXGPR141KLRC1MALAT1METT5D1MIR181A2HG--NR3C2NT5C3PPP1R7RGPD1RP1-167A14.2RP11-139J15.3RP11-659G9.3001RUFY3SATB1TGFBR1WWOXZCCHC7ZNF207ZNF439ZNF479ZNF493
Genes (75): ANKRD46 PTGS2 MIDEAS KLF6 TLR4 AFF1 TGFBR1 KLF4 DENND1B CSRNP1 RGPD1 GPR15 ZNF479 ATF7IP SATB1 DUSP1 KLRC1 FCAR BACH2 BLNK TMEM267 DSC2 THBS1 CLU BEX4 FOS RUFY3 GK NAMPT ZNF439 SAMSN1 PMAIP1 CASD1 STX11 FCRL2 WWOX PLAUR STK17B NLRP3 G0S2 NT5C3A DUSP5 SOD2 ZCCHC7 GUCY1B1 SLC2A14 ZNF207 GPR141 DNAJB6 PPP1R15A PTP4A1 PPP1R7 GASK1B DIS3L2 B3GNT2 NIBAN3 CXCL8 FFAR2 IFIH1 CMPK2 METTL15 CXCR4 NR3C2 NFIL3 CREBRF EBF1 P2RY12 COA1 CDKN1A BCL2A1 TAGAP TPM1 OASL PGRMC1 ZNF493
